Paper: PMC13586583
Gene lists read by software from the paper's tables and supplementary files (Rummagene). Names were converted to human gene symbols, whatever the organism studied; row order is not kept.

Column: v1.xml-Table_1-Enzyme
Genes (61): TRIM56, TRIM10, USP20, USP29, ARIH1, HDAC3, SENP7, OTUD3, TRIM7, TTLL4, HERC5, PPP6C, MUL1, SENP2, UBE3C, ULK2, TTLL6, RNF5, KAT5, USP14, ANKIB1, TRIM41, AGBL4, TBK1, USP18, AKT1, SENP1, USP44, BLK, SYVN1, PRMT1, RNF185, RNF26, TRIM32, RNF144A, TRAF6, EIF3F, RNF111, USP21, ULK1, CYLD, CDK1, OTUD5, UFL1, LYPLAL1, RNF19A, USP15, USP27X, TRIM38, USP13, EGFR, TRIM29, ZDHHC18, MYSM1, PRMT5, PPM1A, ROS1, ZDHHC9, TRIM27, RNF115, AGBL5
